Paper: PMC3583127
Gene lists read by software from the paper's tables and supplementary files (Rummagene). Names were converted to human gene symbols, whatever the organism studied; row order is not kept.

Column: 1471-2164-13-S1-S2-S1.xls-all_candidates_tissues_gnest-TF1
Caption: total, we identify 594 significant TF pairs in 4 specific cell lines (p-value ≤ **1**)  Additional file 1Table of all predicted interactions by tissue. Table with all predicted tissue-specific TF pairs with their motif similarity, p-value from the 3-way-contingency table test, shared co-factors and PPI database evidence  Click here for file
Genes (88): AR, ARID3A, ARNT, BRCA1, CEBPA, CREB1, CTCF, E2F1, ELF5, ELK1, ELK4, EN1, ESR1, ESRRB, ETS1, FOXA1, FOXA2, FOXC1, FOXD1, FOXD3, FOXF2, FOXI1, FOXL1, FOXQ1, GABPA, GATA1, GATA2, GATA3, HINFP, HLF, HLTF, HNF1A, HNF1B, HNF4A, IRF1, IRF2, JUN, KLF4, LHX3, MAFB, MAX, MECOM, MEF2A, MYB, MYC, NFATC2, NFE2L2, NFIL3, NFKB1, NFYA, NHLH1, NKX2-5, NKX3-1, NKX3-2, NR2F1, NR3C1, PAX2, PAX4, PAX5, PAX6, PBX1, POU5F1, PPARG, PRRX2, REL, RELA, REST, RREB1, RUNX1, SOX17, SOX2, SOX9, SP1, SPI1, SPIB, SRF, SRY, STAT1, TBP, TBXT, TEAD1, TFAP2A, TP53, USF1, ZEB1, ZFX, ZNF143, ZNF423

Column: 1471-2164-13-S1-S2-S1.xls-all_candidates_tissues_gnest-TF2
Genes (100): ARID3A, BRCA1, CEBPA, CREB1, CTCF, E2F1, EBF1, EGR1, ELF5, ELK1, ELK4, EN1, ESR1, ESR2, ESRRB, ETS1, FEV, FOXA1, FOXA2, FOXD1, FOXD3, FOXF2, FOXI1, FOXL1, FOXO3, FOXQ1, GABPA, GATA1, GATA2, GATA3, HINFP, HLF, HLTF, HNF1A, HNF1B, HNF4A, HOXA5, INSM1, IRF1, IRF2, JUN, KLF4, LHX3, MAFB, MAX, MECOM, MEF2A, MYB, MYC, MYCN, NFATC2, NFE2L2, NFIC, NFIL3, NFKB1, NFYA, NHLH1, NKX2-5, NKX3-1, NKX3-2, NOBOX, NR2E3, NR3C1, NR4A2, PAX2, PAX4, PAX6, PBX1, PDX1, PLAG1, POU5F1, PPARG, PRRX2, REL, RELA, REST, RREB1, SOX10, SOX17, SOX2, SOX5, SOX9, SP1, SPI1, SPIB, SPZ1, SRF, SRY, STAT1, STAT3, TBP, TEAD1, TP53, USF1, YY1, ZEB1, ZFX, ZNF143, ZNF354C, ZNF423
